Gene lists read by software from the paper's tables and supplementary files (Rummagene). Names were converted to human gene symbols, whatever the organism studied; row order is not kept.

Genes (7): APLNR, FLT1, ITGA3, KDR, NPHS1, NPHS2, SYNPO
Column: v1.xml-Table_3-Variable

Paper: PMC9067613
